Paper: PMC5094417
Gene lists read by software from the paper's tables and supplementary files (Rummagene). Names were converted to human gene symbols, whatever the organism studied; row order is not kept.

Column: rbccv-31-04-0318.nxml--Authors_roles_responsibilities
Caption: FDGVGLJVGLMAMOMGMLLECVOEK
Genes (5): OMG SMUG1 KMT2A HDLBP SGCG
